Paper: PMC11404910
Source: Rummagene, which extracts columns of genes from supplementary tables. Genes are given as human symbols even where the study used another organism, and not in the table's order.

Column: medi-103-e39511-s001.pdf-0-Supplementary_Table_S1_29_PRGs_according_to_previous_researches
Genes (22): AIM2, CASP1, CASP6, CASP7, CASP8, FADD, GSDMD, IRF1, MEFV, MLKL, NLRC4, NLRP3, PARP1, PSTPIP2, PYCARD, RIPK1, RIPK3, TAB2, TAB3, TNFAIP3, TRADD, ZBP1

Column: medi-103-e39511-s001.pdf-2-Supplementary_Table_S3_Primer_sequences_for_PCR_amplification
Genes (5): CXCL1, CXCL13, NKAIN1, PIGR, TNFRSF14
